Paper: PMC9253426 (part 2 of 2)
Source: Rummagene, which extracts columns of genes from supplementary tables. Genes are given as human symbols even where the study used another organism, and not in the table's order.

Column: Table_1.xlsx-Sheet1-Glycerophospholipid_Metabolism
Genes (94): ACHE, ADPRM, AGPAT1, AGPAT2, AGPAT3, AGPAT4, AGPAT5, CDIPT, CDS1, CDS2, CEPT1, CHAT, CHKA, CHKB, CHPT1, CRLS1, DGKA, DGKB, DGKD, DGKE, DGKG, DGKH, DGKI, DGKK, DGKQ, DGKZ, ETNK1, ETNK2, ETNPPL, GNPAT, GPAM, GPAT2, GPAT3, GPAT4, GPCPD1, GPD1, GPD1L, GPD2, JMJD7-PLA2G4B, LCAT, LCLAT1, LPCAT1, LPCAT2, LPCAT3, LPCAT4, LPGAT1, LPIN1, LPIN2, LPIN3, LYPLA1, LYPLA2, MBOAT1, MBOAT2, MBOAT7, PCYT1A, PCYT1B, PCYT2, PEMT, PGS1, PHOSPHO1, PISD, PLA2G10, PLA2G12A, PLA2G12B, PLA2G15, PLA2G1B, PLA2G2A, PLA2G2C, PLA2G2D, PLA2G2E, PLA2G2F, PLA2G3, PLA2G4A, PLA2G4B, PLA2G4C, PLA2G4D, PLA2G4E, PLA2G4F, PLA2G5, PLA2G6, PLAAT3, PLB1, PLD1, PLD2, PLD3, PLD4, PLPP1, PLPP2, PLPP3, PNPLA6, PNPLA7, PTDSS1, PTDSS2, SELENOI

Column: Table_1.xlsx-Sheet1-Ether_Lipid_Metabolism
Genes (45): AGPS, CEPT1, CHPT1, ENPP2, ENPP6, GAL3ST1, JMJD7-PLA2G4B, LPCAT1, LPCAT2, LPCAT4, PAFAH1B1, PAFAH1B2, PAFAH1B3, PAFAH2, PLA2G10, PLA2G12A, PLA2G12B, PLA2G1B, PLA2G2A, PLA2G2C, PLA2G2D, PLA2G2E, PLA2G2F, PLA2G3, PLA2G4A, PLA2G4B, PLA2G4C, PLA2G4D, PLA2G4E, PLA2G4F, PLA2G5, PLA2G6, PLA2G7, PLAAT3, PLB1, PLD1, PLD2, PLD3, PLD4, PLPP1, PLPP2, PLPP3, SELENOI, TMEM86B, UGT8

Column: Table_1.xlsx-Sheet1-Shingolipid_Metabolism
Genes (47): ACER1, ACER2, ACER3, ARSA, ASAH1, ASAH2, B4GALT6, CERK, CERS1, CERS2, CERS3, CERS4, CERS5, CERS6, DEGS1, DEGS2, ENPP7, GAL3ST1, GALC, GBA1, GBA2, GLA, GLB1, KDSR, NEU1, NEU2, NEU3, NEU4, PLPP1, PLPP2, PLPP3, SGMS1, SGMS2, SGPL1, SGPP1, SGPP2, SMPD1, SMPD2, SMPD3, SMPD4, SPHK1, SPHK2, SPTLC1, SPTLC2, SPTLC3, UGCG, UGT8

Column: Table_1.xlsx-Sheet1-Arachidonic_Acid_Metabolism
Genes (62): AKR1C3, ALOX12, ALOX12B, ALOX15, ALOX15B, ALOX5, CBR1, CBR3, CYP2B6, CYP2C19, CYP2C8, CYP2C9, CYP2E1, CYP2J2, CYP2U1, CYP4A11, CYP4F2, CYP4F3, CYP4F8, EPHX2, GGT1, GGT5, GPX1, GPX2, GPX3, GPX5, GPX6, GPX7, GPX8, HPGDS, JMJD7-PLA2G4B, LTA4H, LTC4S, PLA2G10, PLA2G12A, PLA2G12B, PLA2G1B, PLA2G2A, PLA2G2C, PLA2G2D, PLA2G2E, PLA2G2F, PLA2G3, PLA2G4A, PLA2G4B, PLA2G4C, PLA2G4D, PLA2G4E, PLA2G4F, PLA2G5, PLA2G6, PLAAT3, PLB1, PRXL2B, PTGDS, PTGES, PTGES2, PTGES3, PTGIS, PTGS1, PTGS2, TBXAS1

Column: Table_1.xlsx-Sheet1-Linoleic_Acid_Metabolism
Genes (29): ALOX15, CYP1A2, CYP2C19, CYP2C8, CYP2C9, CYP2E1, CYP2J2, CYP3A4, JMJD7-PLA2G4B, PLA2G10, PLA2G12A, PLA2G12B, PLA2G1B, PLA2G2A, PLA2G2C, PLA2G2D, PLA2G2E, PLA2G2F, PLA2G3, PLA2G4A, PLA2G4B, PLA2G4C, PLA2G4D, PLA2G4E, PLA2G4F, PLA2G5, PLA2G6, PLAAT3, PLB1

Column: Table_1.xlsx-Sheet1-alpha-Linoleic_Acid_Metabolism
Genes (25): ACAA1, ACOX1, ACOX3, FADS2, JMJD7-PLA2G4B, PLA2G10, PLA2G12A, PLA2G12B, PLA2G1B, PLA2G2A, PLA2G2C, PLA2G2D, PLA2G2E, PLA2G2F, PLA2G3, PLA2G4A, PLA2G4B, PLA2G4C, PLA2G4D, PLA2G4E, PLA2G4F, PLA2G5, PLA2G6, PLAAT3, PLB1

Column: Table_1.xlsx-Sheet1-Biosynthesis_of_Unsaturated_Fatty_Acids
Genes (23): ACAA1, ACOT1, ACOT2, ACOT4, ACOT7, ACOX1, ACOX3, BAAT, ELOVL2, ELOVL5, ELOVL6, FADS1, FADS2, HACD1, HACD2, HACD3, HACD4, HADHA, HSD17B12, PECR, SCD, SCD5, TECR

Column: Table_1.xlsx-Sheet1-Purine_Metabolism
Genes (173): ADA, ADA2, ADCY1, ADCY10, ADCY2, ADCY3, ADCY4, ADCY5, ADCY6, ADCY7, ADCY8, ADCY9, ADK, ADPRM, ADSL, ADSS1, ADSS2, AK1, AK2, AK3, AK4, AK5, AK6, AK7, AK8, AK9, ALLC, AMPD1, AMPD2, AMPD3, APRT, ATIC, CANT1, DCK, DGUOK, ENPP1, ENPP3, ENPP4, ENTPD1, ENTPD2, ENTPD3, ENTPD4, ENTPD5, ENTPD6, ENTPD8, FHIT, GART, GDA, GMPR, GMPR2, GMPS, GUCY1A1, GUCY1A2, GUCY1B1, GUCY2C, GUCY2D, GUCY2F, GUK1, HDDC3, HPRT1, IMPDH1, IMPDH2, ITPA, NME1, NME1-NME2, NME2, NME3, NME4, NME6, NME7, NPR1, NPR2, NT5C, NT5C1A, NT5C1B, NT5C1B-RDH14, NT5C2, NT5C3A, NT5C3B, NT5E, NT5M, NTPCR, NUDT16, NUDT2, NUDT5, NUDT9, PAICS, PAPSS1, PAPSS2, PDE10A, PDE11A, PDE1A, PDE1B, PDE1C, PDE2A, PDE3A, PDE3B, PDE4A, PDE4B, PDE4C, PDE4D, PDE5A, PDE6A, PDE6B, PDE6C, PDE6D, PDE6G, PDE6H, PDE7A, PDE7B, PDE8A, PDE8B, PDE9A, PFAS, PGM1, PGM2, PKLR, PKM, PNP, PNPT1, POLA1, POLA2, POLD1, POLD2, POLD3, POLD4, POLE, POLE2, POLE3, POLE4, POLR1A, POLR1B, POLR1C, POLR1D, POLR1E, POLR1F, POLR1H, POLR2A, POLR2B, POLR2C, POLR2D, POLR2E, POLR2F, POLR2G, POLR2H, POLR2I, POLR2J, POLR2J2, POLR2J3, POLR2K, POLR2L, POLR3A, POLR3B, POLR3C, POLR3D, POLR3E, POLR3F, POLR3G, POLR3GL, POLR3H, POLR3K, PPAT, PRIM1, PRIM2, PRPS1, PRPS1L1, PRPS2, PRUNE1, RRM1, RRM2, RRM2B, URAD, XDH

Column: Table_1.xlsx-Sheet1-Pyrimidine_Metabolism
Genes (104): AK9, CAD, CANT1, CDA, CMPK1, CMPK2, CTPS1, CTPS2, DCK, DCTD, DCTPP1, DHODH, DPYD, DPYS, DTYMK, DUT, ENPP1, ENPP3, ENTPD1, ENTPD3, ENTPD4, ENTPD5, ENTPD6, ENTPD8, NME1, NME1-NME2, NME2, NME3, NME4, NME6, NME7, NT5C, NT5C1A, NT5C1B, NT5C1B-RDH14, NT5C2, NT5C3A, NT5C3B, NT5E, NT5M, NUDT2, PNP, PNPT1, POLA1, POLA2, POLD1, POLD2, POLD3, POLD4, POLE, POLE2, POLE3, POLE4, POLR1A, POLR1B, POLR1C, POLR1D, POLR1E, POLR1F, POLR1H, POLR2A, POLR2B, POLR2C, POLR2D, POLR2E, POLR2F, POLR2G, POLR2H, POLR2I, POLR2J, POLR2J2, POLR2J3, POLR2K, POLR2L, POLR3A, POLR3B, POLR3C, POLR3D, POLR3E, POLR3F, POLR3G, POLR3GL, POLR3H, POLR3K, PRIM1, PRIM2, RRM1, RRM2, RRM2B, TK1, TK2, TXNRD1, TXNRD2, TXNRD3, TYMP, TYMS, UCK1, UCK2, UCKL1, UMPS, UPB1, UPP1, UPP2, UPRT

Column: Table_1.xlsx-Sheet1-Alanine_Aspartate_and_Glutamate_Metabolism
Genes (35): ABAT, ADSL, ADSS1, ADSS2, AGXT, AGXT2, ALDH4A1, ALDH5A1, ASL, ASNS, ASPA, ASPNAT, ASS1, CAD, CPS1, DDO, FOLH1, GAD1, GAD2, GFPT1, GFPT2, GLS, GLS2, GLUD1, GLUD2, GLUL, GOT1, GOT2, GPT, GPT2, IL4I1, NIT2, PPAT, RIMKLA, RIMKLB

Column: Table_1.xlsx-Sheet1-Glycine_Serine_and_Threonine_Metabolism
Genes (39): AGXT, AGXT2, ALAS1, ALAS2, ALDH7A1, AMT, AOC2, AOC3, BHMT, BPGM, CBS, CHDH, CTH, DAO, DLD, DMGDH, GAMT, GATM, GCAT, GCSH, GLDC, GLYCTK, GNMT, GRHPR, MAOA, MAOB, PGAM1, PGAM2, PGAM4, PHGDH, PIPOX, PSAT1, PSPH, SARDH, SDS, SDSL, SHMT1, SHMT2, SRR

Column: Table_1.xlsx-Sheet1-Cysteine_and_Methionine_Metabolism
Genes (44): ADI1, AGXT2, AHCY, AHCYL1, AHCYL2, AMD1, APIP, BCAT1, BCAT2, BHMT, BHMT2, CBS, CDO1, CTH, DNMT1, DNMT3A, DNMT3B, ENOPH1, GCLC, GCLM, GOT1, GOT2, GSS, IL4I1, LDHA, LDHAL6A, LDHAL6B, LDHB, LDHC, MAT1A, MAT2A, MAT2B, MDH1, MDH2, MPST, MRI1, MTAP, MTR, SDS, SDSL, SMS, SRM, TAT, TST

Column: Table_1.xlsx-Sheet1-Valine_Leucine_and_Isoleucine_Degradation
Genes (48): AACS, ABAT, ACAA1, ACAA2, ACAD8, ACADM, ACADS, ACADSB, ACAT1, ACAT2, ACSF3, AGXT2, ALDH1B1, ALDH2, ALDH3A2, ALDH6A1, ALDH7A1, ALDH9A1, AOX1, AUH, BCAT1, BCAT2, BCKDHA, BCKDHB, DBT, DLD, ECHS1, EHHADH, HADH, HADHA, HADHB, HIBADH, HIBCH, HMGCL, HMGCLL1, HMGCS1, HMGCS2, HSD17B10, IL4I1, IVD, MCCC1, MCCC2, MCEE, MMUT, OXCT1, OXCT2, PCCA, PCCB

Column: Table_1.xlsx-Sheet1-Lysine_Degradation
Genes (59): AADAT, AASS, ACAT1, ACAT2, ALDH1B1, ALDH2, ALDH3A2, ALDH7A1, ALDH9A1, ASH1L, BBOX1, CAMKMT, COLGALT1, COLGALT2, DLST, DOT1L, ECHS1, EHHADH, EHMT1, EHMT2, EZH1, EZH2, GCDH, HADH, HADHA, HYKK, KMT2A, KMT2B, KMT2C, KMT2D, KMT2E, KMT5A, KMT5B, KMT5C, NSD1, NSD2, NSD3, OGDH, OGDHL, PHYKPL, PIPOX, PLOD1, PLOD2, PLOD3, PRDM2, PRDM6, PRDM7, PRDM9, SETD1A, SETD1B, SETD2, SETD3, SETD7, SETDB1, SETDB2, SETMAR, SUV39H1, SUV39H2, TMLHE

Column: Table_1.xlsx-Sheet1-Arginine_Biosynthesis
Genes (21): ABHD14A-ACY1, ACY1, ARG1, ARG2, ASL, ASS1, CPS1, GLS, GLS2, GLUD1, GLUD2, GLUL, GOT1, GOT2, GPT, GPT2, NAGS, NOS1, NOS2, NOS3, OTC

Column: Table_1.xlsx-Sheet1-Arginine_and_Proline_Metabolism
Genes (49): AGMAT, ALDH18A1, ALDH1B1, ALDH2, ALDH3A2, ALDH4A1, ALDH7A1, ALDH9A1, AMD1, AOC1, ARG1, ARG2, AZIN2, CARNS1, CKB, CKM, CKMT1A, CKMT1B, CKMT2, CNDP1, CNDP2, DAO, GAMT, GATM, GOT1, GOT2, HOGA1, L3HYPDH, LAP3, MAOA, MAOB, NOS1, NOS2, NOS3, OAT, ODC1, P4HA1, P4HA2, P4HA3, PRODH, PRODH2, PYCR1, PYCR2, PYCR3, SAT1, SAT2, SMOX, SMS, SRM

Column: Table_1.xlsx-Sheet1-Histidine_Metabolism
Genes (24): ALDH1A3, ALDH1B1, ALDH2, ALDH3A1, ALDH3A2, ALDH3B1, ALDH3B2, ALDH7A1, ALDH9A1, AMDHD1, AOC1, ASPA, CARNMT1, CARNS1, CNDP1, CNDP2, DDC, FTCD, HAL, HDC, HNMT, MAOA, MAOB, UROC1

Column: Table_1.xlsx-Sheet1-Tyrosine_Metabolism
Genes (35): ADH1A, ADH1B, ADH1C, ADH4, ADH5, ADH6, ADH7, ALDH1A3, ALDH3A1, ALDH3B1, ALDH3B2, AOC2, AOC3, AOX1, COMT, DBH, DCT, DDC, FAH, FAHD1, GOT1, GOT2, GSTZ1, HGD, HPD, IL4I1, MAOA, MAOB, MIF, PNMT, TAT, TH, TPO, TYR, TYRP1

Column: Table_1.xlsx-Sheet1-Phenylalanine_Metabolism
Genes (17): ALDH1A3, ALDH3A1, ALDH3B1, ALDH3B2, AOC2, AOC3, DDC, GLYAT, GOT1, GOT2, HPD, IL4I1, MAOA, MAOB, MIF, PAH, TAT

Column: Table_1.xlsx-Sheet1-Tryptophan_Metabolism
Genes (40): AADAT, AANAT, ACAT1, ACAT2, ACMSD, AFMID, ALDH1B1, ALDH2, ALDH3A2, ALDH7A1, ALDH9A1, AOC1, AOX1, ASMT, CAT, CYP1A1, CYP1A2, CYP1B1, DDC, ECHS1, EHHADH, GCDH, HAAO, HADH, HADHA, IDO1, IDO2, IL4I1, INMT, KMO, KYAT1, KYAT3, KYNU, MAOA, MAOB, OGDH, OGDHL, TDO2, TPH1, TPH2

Column: Table_1.xlsx-Sheet1-Phenylalanine_Tyrosine_and_Tryptophan_Biosynthesis
Genes (5): GOT1, GOT2, IL4I1, PAH, TAT

Column: Table_1.xlsx-Sheet1-Beta-Alanine_Metabolism
Genes (31): ABAT, ACADM, ALDH1A3, ALDH1B1, ALDH2, ALDH3A1, ALDH3A2, ALDH3B1, ALDH3B2, ALDH6A1, ALDH7A1, ALDH9A1, AOC2, AOC3, CARNS1, CNDP1, CNDP2, DPYD, DPYS, ECHS1, EHHADH, GAD1, GAD2, GADL1, HADHA, HIBCH, MLYCD, SMOX, SMS, SRM, UPB1

Column: Table_1.xlsx-Sheet1-Taurine_and_Hypotaurine_Metabolism
Genes (11): ADO, BAAT, CDO1, CSAD, GAD1, GAD2, GADL1, GGT1, GGT5, GGT6, GGT7

Column: Table_1.xlsx-Sheet1-Selenocompound_Metabolism
Genes (16): CTH, INMT, KYAT1, KYAT3, MARS2, MTR, PAPSS1, PAPSS2, PSTK, SCLY, SEPHS1, SEPHS2, SEPSECS, TXNRD1, TXNRD2, TXNRD3

Column: Table_1.xlsx-Sheet1-Glutathione_Metabolism
Genes (53): ANPEP, G6PD, GCLC, GCLM, GGCT, GGT1, GGT5, GGT6, GGT7, GPX1, GPX2, GPX3, GPX4, GPX5, GPX6, GPX7, GPX8, GSR, GSS, GSTA1, GSTA2, GSTA3, GSTA4, GSTA5, GSTK1, GSTM1, GSTM2, GSTM3, GSTM4, GSTM5, GSTO1, GSTO2, GSTP1, GSTT1, GSTT2, GSTT2B, HPGDS, IDH1, IDH2, LAP3, MGST1, MGST2, MGST3, NAT8, ODC1, OPLAH, PGD, RRM1, RRM2, RRM2B, SMS, SRM, TXNDC12

Column: Table_1.xlsx-Sheet1-N-Glycan_Biosynthesis
Genes (49): ALG1, ALG10, ALG10B, ALG11, ALG12, ALG13, ALG14, ALG2, ALG3, ALG5, ALG6, ALG8, ALG9, B4GALT1, B4GALT2, B4GALT3, DAD1, DDOST, DOLK, DOLPP1, DPAGT1, DPM1, DPM2, DPM3, FUT8, GANAB, MAN1A1, MAN1A2, MAN1B1, MAN1C1, MAN2A1, MAN2A2, MGAT1, MGAT2, MGAT3, MGAT4A, MGAT4B, MGAT4C, MGAT4D, MGAT5, MGAT5B, MOGS, RPN1, RPN2, ST6GAL1, ST6GAL2, STT3A, STT3B, TUSC3

Column: Table_1.xlsx-Sheet1-Mucin_Type_O-Glycan_Biosynthesis
Genes (31): B3GNT6, B4GALT5, C1GALT1, C1GALT1C1, GALNT1, GALNT10, GALNT11, GALNT12, GALNT13, GALNT14, GALNT15, GALNT16, GALNT17, GALNT18, GALNT2, GALNT3, GALNT4, GALNT5, GALNT6, GALNT7, GALNT8, GALNT9, GALNTL5, GALNTL6, GCNT1, GCNT3, GCNT4, POC1B-GALNT4, ST3GAL1, ST3GAL2, ST6GALNAC1

Column: Table_1.xlsx-Sheet1-Other_Types_of_O-Glycan_Biosynthesis
Genes (31): B3GALT4, B3GAT1, B3GAT2, B3GLCT, B4GALT1, B4GALT2, B4GALT3, CHST10, COLGALT1, COLGALT2, EOGT, FUT4, FUT7, FUT9, GXYLT1, GXYLT2, LFNG, MFNG, MGAT5B, OGT, PLOD3, POFUT1, POFUT2, POGLUT1, POMGNT1, POMT1, POMT2, RFNG, ST3GAL3, ST6GAL1, ST6GAL2

Column: Table_1.xlsx-Sheet1-Glycosaminoglycan_Biosynthesis
Genes (54): B3GALT6, B3GAT3, B3GNT2, B3GNT7, B4GALT1, B4GALT2, B4GALT3, B4GALT4, B4GALT7, B4GAT1, CHPF, CHPF2, CHST1, CHST11, CHST12, CHST13, CHST14, CHST15, CHST2, CHST3, CHST4, CHST6, CHST7, CHSY1, CHSY3, CSGALNACT1, CSGALNACT2, DSE, EXT1, EXT2, EXTL1, EXTL2, EXTL3, FUT8, GLCE, HS2ST1, HS3ST1, HS3ST2, HS3ST3A1, HS3ST3B1, HS3ST5, HS6ST1, HS6ST2, HS6ST3, NDST1, NDST2, NDST3, NDST4, ST3GAL1, ST3GAL2, ST3GAL3, UST, XYLT1, XYLT2

Column: Table_1.xlsx-Sheet1-Glycosaminoglycan_Degradation
Genes (19): ARSB, GALNS, GLB1, GNS, GUSB, HEXA, HEXB, HGSNAT, HPSE, HPSE2, HYAL1, HYAL2, HYAL3, HYAL4, IDS, IDUA, NAGLU, SGSH, SPAM1

Column: Table_1.xlsx-Sheet1-Glycosphosphatidylinositol
Genes (25): DPM2, GPAA1, GPLD1, PGAP1, PIGA, PIGB, PIGC, PIGF, PIGG, PIGH, PIGK, PIGL, PIGM, PIGN, PIGO, PIGP, PIGQ, PIGS, PIGT, PIGU, PIGV, PIGW, PIGX, PIGY, PIGZ

Column: Table_1.xlsx-Sheet1-Glycosphingolipid_Biosynthesis
Genes (46): A3GALT2, A4GALT, ABO, B3GALNT1, B3GALT1, B3GALT2, B3GALT4, B3GALT5, B3GNT2, B3GNT3, B3GNT4, B3GNT5, B4GALNT1, B4GALT1, B4GALT2, B4GALT3, B4GALT4, B4GAT1, FUT1, FUT2, FUT3, FUT4, FUT5, FUT6, FUT7, FUT9, GBGT1, GCNT2, GLA, GLB1, HEXA, HEXB, NAGA, SLC33A1, ST3GAL1, ST3GAL2, ST3GAL3, ST3GAL4, ST3GAL5, ST3GAL6, ST6GALNAC3, ST6GALNAC4, ST6GALNAC5, ST6GALNAC6, ST8SIA1, ST8SIA5

Column: Table_1.xlsx-Sheet1-Other_Glycan_Degradation
Genes (18): AGA, ENGASE, FUCA1, FUCA2, GBA1, GBA2, GLB1, HEXA, HEXB, HEXD, MAN2B1, MAN2B2, MAN2C1, MANBA, NEU1, NEU2, NEU3, NEU4

Column: Table_1.xlsx-Sheet1-Vitamin_B6_Metabolism
Genes (6): AOX1, PDXK, PDXP, PHOSPHO2, PNPO, PSAT1

Column: Table_1.xlsx-Sheet1-Pantothenate_and_CoA_Biosynthesis
Genes (18): AASDHPPT, BCAT1, BCAT2, COASY, DPYD, DPYS, ENPP1, ENPP3, GADL1, PANK1, PANK2, PANK3, PANK4, PPCDC, PPCS, UPB1, VNN1, VNN2

Column: Table_1.xlsx-Sheet1-Porphyrin_and_Chlorophyll_Metabolism
Genes (42): ALAD, ALAS1, ALAS2, BLVRA, BLVRB, COX10, COX15, CP, CPOX, EARS2, EPRS1, FECH, FXN, GUSB, HCCS, HEPH, HMBS, HMOX1, HMOX2, MMAB, PPOX, UGT1A1, UGT1A10, UGT1A3, UGT1A4, UGT1A5, UGT1A6, UGT1A7, UGT1A8, UGT1A9, UGT2A1, UGT2A2, UGT2A3, UGT2B10, UGT2B11, UGT2B15, UGT2B17, UGT2B28, UGT2B4, UGT2B7, UROD, UROS

Column: Table_1.xlsx-Sheet1-Ubiquinone_and_other_Terpenoid-Quinone_Biosynthesis
Genes (11): COQ2, COQ3, COQ5, COQ6, COQ7, GGCX, HPD, NQO1, TAT, VKORC1, VKORC1L1

Column: Table_1.xlsx-Sheet1-Terpenoid_Backbone_Biosynthesis
Genes (22): ACAT1, ACAT2, DHDDS, FDPS, FNTA, FNTB, GGPS1, HMGCR, HMGCS1, HMGCS2, ICMT, IDI1, IDI2, MVD, MVK, NUS1, PCYOX1, PDSS1, PDSS2, PMVK, RCE1, ZMPSTE24

Column: Table_1.xlsx-Sheet1-Caffiene_Metabolism
Genes (5): CYP1A2, CYP2A6, NAT1, NAT2, XDH

Column: Table_1.xlsx-Sheet1-Neomycin_Kanamysin_and_Gentamicin_Biosynthesis
Genes (5): GCK, HK1, HK2, HK3, HKDC1

Column: Table_1.xlsx-Sheet1-Metabolism_of_Xenobiotics_by_Cytochrome_P450
Genes (73): ADH1A, ADH1B, ADH1C, ADH4, ADH5, ADH6, ADH7, AKR1C1, AKR7A2, AKR7A3, ALDH1A3, ALDH3A1, ALDH3B1, ALDH3B2, CBR1, CBR3, CYP1A1, CYP1A2, CYP1B1, CYP2A13, CYP2A6, CYP2B6, CYP2C9, CYP2D6, CYP2E1, CYP2F1, CYP2S1, CYP3A4, CYP3A5, DHDH, EPHX1, GSTA1, GSTA2, GSTA3, GSTA4, GSTA5, GSTK1, GSTM1, GSTM2, GSTM3, GSTM4, GSTM5, GSTO1, GSTO2, GSTP1, GSTT1, GSTT2, GSTT2B, HPGDS, HSD11B1, MGST1, MGST2, MGST3, SULT2A1, UGT1A1, UGT1A10, UGT1A3, UGT1A4, UGT1A5, UGT1A6, UGT1A7, UGT1A8, UGT1A9, UGT2A1, UGT2A2, UGT2A3, UGT2B10, UGT2B11, UGT2B15, UGT2B17, UGT2B28, UGT2B4, UGT2B7

Column: Table_1.xlsx-Sheet1-Drug_Metabolism_by_Cytochrome_P450
Genes (69): ADH1A, ADH1B, ADH1C, ADH4, ADH5, ADH6, ADH7, ALDH1A3, ALDH3A1, ALDH3B1, ALDH3B2, AOX1, CYP1A2, CYP2A6, CYP2B6, CYP2C19, CYP2C8, CYP2C9, CYP2D6, CYP2E1, CYP3A4, CYP3A5, FMO1, FMO2, FMO3, FMO4, FMO5, GSTA1, GSTA2, GSTA3, GSTA4, GSTA5, GSTK1, GSTM1, GSTM2, GSTM3, GSTM4, GSTM5, GSTO1, GSTO2, GSTP1, GSTT1, GSTT2, GSTT2B, HPGDS, MAOA, MAOB, MGST1, MGST2, MGST3, UGT1A1, UGT1A10, UGT1A3, UGT1A4, UGT1A5, UGT1A6, UGT1A7, UGT1A8, UGT1A9, UGT2A1, UGT2A2, UGT2A3, UGT2B10, UGT2B11, UGT2B15, UGT2B17, UGT2B28, UGT2B4, UGT2B7

Column: Table_1.xlsx-Sheet1-Drug_Metabolism_by_other_enzymes
Genes (46): CDA, CES1, CES2, CYP2A6, CYP3A4, DPYD, DPYS, GMPS, GUSB, HPRT1, IMPDH1, IMPDH2, ITPA, NAT1, NAT2, TK1, TK2, TPMT, TYMP, UCK1, UCK2, UCKL1, UGT1A1, UGT1A10, UGT1A3, UGT1A4, UGT1A5, UGT1A6, UGT1A7, UGT1A8, UGT1A9, UGT2A1, UGT2A2, UGT2A3, UGT2B10, UGT2B11, UGT2B15, UGT2B17, UGT2B28, UGT2B4, UGT2B7, UMPS, UPB1, UPP1, UPP2, XDH
